Paper: PMC13577902 (part 4 of 4)
Source: Rummagene, which extracts columns of genes from supplementary tables. Genes are given as human symbols even where the study used another organism, and not in the table's order.

Column: 43587_2026_1207_MOESM17_ESM.xlsx-B_MotifSharing_perPair-parent_gene
Genes (2399): CLPX, PGRMC2, STRN4, GTF3A, FARP1, NECAB1, BLTP1, WTAP, HLA-C, PKM, SNAP25, ZDHHC5, UQCRC2, SSB, BLOC1S1, FAM120AOS, CLEC4G, KMT2A, CKMT1B, HIF1A, PRKAR1A, URI1, SLCO1A2, PABPC4, SRP9, HIP1, SH3BP4, ILF3, RGL1, SULT4A1, TMEM94, TYW2, COX7B, SLIRP, SIKE1, NLE1, CRYAB, JPT1, KIF3B, MSRB3, TMEM248, APBA1, ARFIP2, CALML4, COX5A, ATF7IP2, FOXK1, SH3GL3, SCAMP2, RPAP3, CST3, SLF1, CCN3, LYPD5, SOD2, RORB, PCLO, DMXL1, TMTC2, ZNF267, LNX1, ITGB1BP1, SNRNP200, RPRD1B, NCSTN, PNMA8B, JAKMIP2, NCOR1, MRFAP1L1, NAV1, ANKH, ATP2B4, PIK3R1, KMT2C, ISCA2, TCAIM, LANCL1, KCNA6, TRANK1, FCRLB, YWHAE, THAP2, CDC42, EXT2, COX8A, ASPDH, RAB11A, FAH, RAMP1, TFRC, ATM, LAMTOR5, SSBP2, SLC25A44, HDLBP, SLC35B4, NRARP, C16orf86, RHOQ, IDH3G, C6orf62, CBX1, UNC119B, ATP5F1A, AP4B1, DAAM1, SERP1, JMJD7, GFPT2, SCN2A, DNAJB14, ARHGEF10L, ZNF337, PRKAA2, GABARAP, ENTREP1, CARD19, PTCD3, NUDCD2, ZNF891, SLC7A6OS, SLC1A3, GUSB, TOP3A, HACD4, CPSF7, ATP5F1B, ASAH2B, MAP1B, MRPL13, IP6K2, ADCY3, MAP2K5, MEST, SLC16A3, GABRB1, TRIM37, PDE2A, MDH1, ZC3H8, TRIP12, GALNT17, SLC18B1, PRKAG2, CCNB1IP1, TUBE1, NHP2, RND1, MED17, ACTN1, PXMP4, LY6H, RAB23, MPLKIP, CUTC, HINT1, UBE2D3, MRPL51, ESS2, PLPPR1, RPS3A, CCND2, PXK, CENATAC, ACTN2, ACP1, PSMD7, PEA15, PYM1, RABAC1, CEP126, DIXDC1, PCDHB14, PEG3, KRTAP5-11, SMARCA5, RNPS1, IFIT1, COPZ1, CCDC61, NAE1, RPS11, LMO2, PHLDA2, HNRNPH1, CFAP410, FZD3, PSMD1, SS18L2, PSMG4, MTO1, MAP7D2, CUEDC2, TLCD5, DDAH1, CDH11, BMAL1, CYSLTR2, RHOC, NT5E, GNAQ, EIF1B, JADE2, MRPS24, PHF20, NUTF2, STXBP2, DCTN3, RBMX2, LGALS1, UBE2E2, RNF227, DNAJC24, PIGT, RPS18, CCDC71L, WSB2, COPS3, ERGIC1, CDKN1C, HOMEZ, BLCAP, PDZD11, GUCY1A1, MRPL20, RNF220, PITPNA, PDHB, STMN2, DLG2, PBX3, MRPL33, GPR161, TMEM50B, RPL9, SERPING1, INTS6, UBA1, RFK, CCNDBP1, GBA2, ATCAY, SDHAF2, HSPB1, BCL11A, CELF3, NTPCR, SNRPD1, AGTRAP, RAP1A, AKAP12, CPSF1, RPS9, ZNF75A, KDM2A, UCKL1, MARCKSL1, WFDC3, RSPH3, KPNA1, STX16, IFT38, NOP16, NFIA, PLCL1, KCNH7, CALHM2, FOLR1, PNKP, NUCKS1, TOX4, ATG4C, NME9, PNRC1, RPL29, CAMK1D, PDE1A, NFE2L3, RPS20, MAPT, C11orf58, PUF60, CPLANE1, HMG20A, CDK2AP1, HDHD5, SUSD1, RPS3, FXYD6, LTO1, VPS4B, HMGCLL1, CREB1, RO60, TPM3, IARS1, AARS1, EPHB1, SPRED1, MRPS15, VWA8, VKORC1, RNF19A, PSMB4, ING1, TMEM9, MIER1, MCRIP1, USP14, RAP1GAP2, FOXK2, STK24, DAZAP2, NLGN3, KDM2B, TRIM27, SPCS1, NMT2, RTF2, SRRM4, MTERF4, SLC25A11, STXBP1, ENAH, ABAT, UBE2V2, ETFA, ZNF584, RGS19, NPM1, HAUS6, MCC, OSGEP, ENDOG, ZNG1B, TOX2, FAM240C, DEFA3, ANKLE2, CIRBP, ATP5MC2, TOM1, ASB2, NR2F2, PRKACB, LIG3, LAMC3, PPP3CB, FAM43A, PPP1R11, PGM2L1, SZT2, AKAP10, CTXN2, RWDD4, SPICE1, EPHB6, AMBRA1, KBTBD2, SACM1L, NDUFA13, RCAN2, SLC6A7, DGUOK, RIPOR2, DPP3, BAG5, ELOVL2, TMEM258, TEX13C, ARID4A, SLC20A1, TMEM203, MRPL27, OXSM, WWP2, RPS19, OMG, ACSL6, COX16, NKAIN2, MKKS, OSBPL9, NLRP1, PLA2G12A, PHKG2, RAB6B, TMEM184C, CRNKL1, GIT2, PYGB, TUSC2, KCNIP4, CPOX, G6PC3, DENND5A, SLC25A33, ATP5MF, DCAF12, LGALS3, PFDN2, SYT1, PHF8, TMEM179B, GMPS, GTF2IRD1, GAREM1, FTO, ZNF460, CAND1, PPP6R3, IQSEC3, SYN1, TATDN1, VPS35, ILRUN, TRA2B, POLR2I, WWC1, PRKCZ, DNAJC12, ZC3H4, SNX13, DYNC1LI2, BOLA2-SMG1P6, TCF4, GBP2, INO80D, SAFB2, CADM1, DNM3, GDI1, CAMK2A, CIAO1, STX17, NCOA6, TNPO1, GNLY, TAF10, P4HTM, PEBP1, ECHS1, CCDC28B, GNA12, FN1, ARHGAP26, GOLGA7, REEP2, PRDX2, THEM4, RALYL, MIEN1, MDH1B, SCRG1, DCP2, PJA1, MANEA, HEBP2, KRIT1, EEF1A1, TUBA1C, TTC1, RPS4X, MACROH2A1, FAM20C, AAAS, LARP1, OXCT1, PFDN1, SERF2, S100A1, NSMF, CD63, CLASP2, GRB2, ABCF3, ALDOA, MRPL52, MPPED1, DNAJC5, PABPC1L2B, NT5DC1, HAUS1, EEF1AKMT2, NCR3LG1, CCDC25, SNW1, FAM193B, GPRC5B, DCAF8, SLC49A4, LDHA, TUBB2B, ENO1, TXNL4A, TSC22D1, MRPL55, UBL3, UBE2D2, NR2F1, LMBR1, NDUFA6, ALDOC, CTSB, VPS25, SHISA4, MZT2B, PRKCE, NIP7, FIG4, HGS, ST7, VRK1, DYNLT5, RELL2, MVK, IKBKG, CLTC, ACTR8, GRIA2, CCDC82, NKAIN3, WDR33, TNRC6C, NACA, STX10, AK2, NPC2, NAA15, COMT, RPL23, BSCL2, ANKRD11, ATP5MG, OTUD4, ITPR1, YTHDF2, CDH10, IFI16, RAB3A, MTMR4, CFAP298, PDE4B, OSBPL11, GOSR1, RBM41, KCND2, KLHDC3, UCHL1, WDR83, SDC2, CCDC149, MAGOHB, RND2, TSLIG1, EGLN1, LITAF, ACAA1, SOX1, APPL2, CDH19, ELL, DNAJC25, ABHD16A, RBMXL3, SYNGR1, SLC36A4, MRPL9, CHMP1B, LDHB, UBL4B, RPS24, HEPACAM, DIDO1, PDE1C, NDUFB11, R3HDM1, ZHX1, LRRC27, APLP2, PEX13, GABBR1, PDE6D, PRMT2, PKIG, PPIB, NMT1, LSP1, SEPTIN11, SLC9D1, NDUFA12, SKP1, PLPP6, IFT74, STIMATE, ASDURF, SORT1, TFAM, TPD52L2, OR8A1, SH3GLB2, SETD7, PIGH, RPS2, ARB2A, SSX2IP, RPGRIP1L, LUZP1, DHX38, CAP1, COX6C, AMACR, CDK5RAP2, CRYZL1, MTERF1, PPP2R5C, DCXR, FAM3A, EXOC4, ATP6V1A, CTNND2, PPP1R7, HYLS1, SARAF, UNC80, TRIM16, INTS8, ADPRS, SIRPA, ATOSA, SMIM10, BAG2, PDE7B, RPL35, VEZF1, HSPBAP1, SLC44A1, FAM217B, PLEKHJ1, GLG1, ITGB4, CHMP6, NEDD4L, NXN, ADD3, RPS6KB2, GFAP, METTL5, ANXA11, STAU2, MAPK8IP1, CTPS2, ZNF483, SRI, KCNIP3, ABHD14A-ACY1, NDUFB5, POLR3D, GPSM2, NUP93, PRKCD, FHL3, LYVE1, ARPP19, OGFRL1, CWC27, ZMYND8, PSMD10, SGMS1, UBR3, ELOC, CKB, ZBTB4, CHD4, DNAJB7, GNPNAT1, RPAP2, VAT1L, DNM1L, AGBL5, HTR1A, HDDC3, PGAM1, SAC3D1, WDPCP, CDO1, GABRA4, CRYZ, DCTN2, AXIN2, EMC4, POLR3C, RASGEF1A, FNDC3B, RPS25, LYRM2, BRPF1, PPP2R2B, CCDC24, PHPT1, RPF2, AHNAK, ZNG1C, SNN, AKT1, PMP2, CAPN3, GUCA1A, PXN, RNF213, ANAPC5, MRS2, RAP1B, RPL7A, CKAP5, HSPA9, ATF2, RAPH1, MDP1, RBBP8, PABPN1, RNF4, KXD1, SYNE1, AGPAT4, CDK13, GATB, DAAM2, MDM4, TOMM20, PGD, NUDT14, CD83, NDUFS6, THUMPD1, SEPTIN2, TSTD1, SNRPF, LYRM7, TNRC6B, EXT1, RIMBP3, BBOF1, PCDHB10, SV2B, ACADM, RETREG2, GAS1, ILK, PTK2, LONRF2, TRMU, ZNF883, PSME1, RTN2, NME1-NME2, HNRNPUL2, PLA2G6, DERA, MYO18A, RPLP0, ZNF487, TMEM167B, MFF, ACTR1A, SETDB2, DNAJB11, FRMD5, LBH, NCKAP1, CNOT7, NDUFS4, FUT8, NTN4, ERI2, PRMT8, ZNG1A, TOGARAM1, ZCCHC7, SLC29A3, MTDH, RHPN2, SYNE2, BCL7C, DPM1, AMER2, ZBTB48, TRIQK, PRKAR2B, DENND2A, RAD51D, ZNF174, RASAL3, MTMR2, RTN3, CPNE8, SLC3A2, GAPDH, RPTOR, MACIR, MED16, RPL37, GDE1, DKK3, SNRPD2, DNAJC8, SLC12A5, LIAS, EGLN3, MYBPC1, CPNE4, TKT, ZNF423, MOB3C, GNAO1, ZNF704, MYLK, DLL1, HMGN2, SIGMAR1, INKA2, RARB, EPS15L1, CWC15, ENSA, LSM12, PDS5B, FAM204A, API5, HIF1AN, PPP1R1A, PPP1R18, SLC31A1, NOP10, RIDA, MAP2K1, AIFM3, BCL3, HNRNPA3, RPL18, EIF3F, ZC3HC1, PLXNB1, GOSR2, ZNF638, IDI1, FKBP2, RBM17, FBXW11, TMBIM4, EPHB2, MAP2K2, HNRNPK, PHB1, PSMA5, PRDX5, APP, GNPTAB, EPDR1, HOPX, STK32C, IMPDH2, SFXN3, ATP1A2, SENP5, UBL4A, SUSD4, CENPT, NADK, BIRC6, SLC7A11, POLR1D, TRMO, PLD3, ALDH5A1, FHIT, COBL, GLS, RPS12, EIF3E, RNF187, SUPV3L1, RPL14, SSBP3, DLG4, GNPTG, PHF21A, RXYLT1, UBE2L6, BRD2, CDKL5, UNC13A, UTP14A, CBX7, FABP5, NPM2, MRTFB, TMEM106C, BPNT2, ZFP90, ECSIT, PTPN14, HSD17B4, ZNF521, NENF, NDUFC2, UBXN7, SERINC3, SCARB2, PLPP1, NME1, POLR2J3, RPS23, EIPR1, CHCHD4, UBALD2, TUBA1A, ANPEP, BCL2L1, CORO1C, GGT5, LAPTM4B, DEXI, GABPA, JTB, CFL1, CTTNBP2NL, PSMC1, PMPCB, DBI, RTL5, PCDH7, IQCE, MGAT2, MRPS33, ISG20, RNF181, C3orf80, MBIP, UCK1, EXOC8, MBNL1, TCF25, SEZ6L2, PDCD5, HS2ST1, BPHL, CPSF6, YARS2, IGFBP7, SDAD1, CCDC107, SBF1, PCIF1, ATP5PF, PSMB3, PABPC1, ODF2L, UBE2A, LYPLAL1, UBR4, RBCK1, ATP6V1E1, LMNB1, SARS1, LIN7B, RPL23A, EIF3K, ORMDL2, ATP6V1B2, ABCC5, DYNC1H1, YIPF4, SEH1L, ZC3H11A, SHC1, MAPRE3, CCT6B, GFER, COX6B1, TFPT, RALA, NAP1L5, DNAJB4, TRIM36, FOXD1, SRP14, CCSER1, FASTKD2, ZFYVE16, LRRC14, CDK7, SUPT4H1, N4BP2L2, TRAF3IP2, TMED2, PRPF40B, CEP78, SMIM24, SLC44A3, ECD, SUCLA2, SEC22B, SFPQ, TWIST1, ACSL4, MAN1A2, PMS2, GREB1, MAPK12, PSMD9, USP30, POTEM, CCDC12, MTHFS, ZNF566, EIF4A2, AP5M1, GABARAPL2, MGRN1, MXRA7, RCOR3, NOPCHAP1, QARS1, RAB9A, TMEM68, NCAN, FBXO46, ANO4, GPCPD1, CCS, ZNF624, PDCD11, STAC2, PSMD13, FLOT2, STX4, DNAJC4, PCYT2, GOLGA2, LRRC49, GNAL, SLCO2B1, EEF1B2, TBCB, EEF1D, GCNT4, VAC14, SBNO1, ISY1, SNX17, KLF4, MBD6, HSD17B10, PDXP, MARCHF5, TXLNA, CENPP, HDAC3, RANGRF, ST8SIA3, BBS2, SPAG9, LNPK, MYNN, PAK5, TASP1, TAP2, NIPSNAP2, HACL2, CIB1, SLX9, PGAP3, PAFAH1B1, TMIGD3, DNTTIP2, TRAPPC4, RFTN2, GNAI2, TTC9B, AK4, NDUFA11, KLC1, RALGPS2, CHMP4A, NKAIN4, SEMA6A, CA11, GET1, TTC33, GSG1L, B4GALNT4, PCDHGA6, SLC22A4, ZC3H10, ARF1, PPARGC1A, UTP15, ERICH1, MAP2, HDIP1, SIRT1, CHMP1A, TMEM271, BAG1, CETN3, SLC2A1, TTBK2, AQP4, NDUFB9, SEC11C, NME2, SPG7, AGFG2, TBCCD1, CYRIB, HMGXB4, GPANK1, GAS7, DPYSL5, TUBB4B, MDGA2, NRXN1, SOD1, ASAH1, DNAJC18, COMMD5, CCT6A, BOLA1, SEMA7A, SLC27A5, AP1S1, TUBB4A, CD48, DCDC2, PANX1, SLC35A5, TNFSF12, PEAK1, TAF12, NEBL, GRPEL2, LZTR1, RING1, CYB5D2, CPSF3, MLX, NUBP2, ROBO1, GSPT1, UBL7, GRK4, CBX3, NSUN4, COQ8A, ERC1, MBP, ALG11, NOSIP, NFX1, BDH1, MORF4L2, MEF2D, PTPRD, ANKRD24, SAT1, ARNT2, ZMAT4, CBFB, PLAAT4, GCFC2, CHN1, CARS1, KIDINS220, ARPP21, FZD7, YWHAZ, ANXA6, CLVS1, CCDC92, ALDH6A1, TNS2, RPL13A, PTPRC, AXL, HNRNPH2, KRTCAP2, GDAP1, SMIM14, RPL31, PTMA, PLEKHM3, PCDHGA4, CAPZA2, ADD2, CLCN2, SLC25A24, MRPL19, ACOT7, EPM2A, ATP6V1H, FADS1, ACTR6, FOXO3, CLIP3, GLRX2, RPS15A, ZNRD2, SCAMP5, EIF2B5, BLOC1S6, SRSF1, MNS1, RABEP2, NOB1, CRYL1, FABP3, PVALB, PFN1, RNF115, HNRNPA2B1, DPCD, NDRG1, RAPGEF4, USP11, MANBA, IFTAP, PCBP2, SNX3, RRAD, WDR45B, CCNG2, ZHX3, AP3S1, GNG7, COMMD1, PTPN11, KARS1, RNF146, HSP90AB1, TKFC, TMEM144, TM2D2, PREP, DCLRE1A, ADCY2, EEF1E1, HDAC5, RANBP10, TOMM70, CASTOR2, ADH1B, PPIL2, SIK2, C12orf57, KIF13B, ZFAND5, DCUN1D1, HES6, PGPEP1, HDGFL3, LSM5, ALDH3A2, QKI, ADAM9, XYLT2, LPCAT4, ALG14, RPLP1, TRIM45, SLAIN1, MAP4K4, SPIRE2, GPR85, COP1, KCNQ3, BAMBI, HSPD1, RIMS1, UBE3A, NHLH2, USP8, SMAD2, TMEM134, TSNAXIP1, LRSAM1, CCDC88A, NMB, RPP40, SYNGR3, GATD1, ADRB1, MICOS13, PHLDA1, ARFRP1, PPOX, OXLD1, RAD21, MTFP1, GKAP1, LPP, TBCK, MATK, OSBPL1A, CD81, TCEA1, NCOA1, BLVRB, MTSS1, DIS3, VDAC2, CFAP221, SOX5, KIAA2013, DDT, EEFSEC, ZNF224, DPYSL2, NBPF10, ARHGEF25, EXOSC2, RHBDL3, FAR1, TNIK, HABP4, KIF9, COL9A1, CX3CR1, TRAK1, CHORDC1, MPI, NME3, TBC1D5, PCDHA6, CIBAR1, NRN1, CDK2AP2, SLC9A7, ARNT, KTI12, RPL19, CYB5A, SELENOK, USP16, NPHP1, PCM1, CNTN2, FLOT1, PTPN9, YWHAG, GOLIM4, AHSA1, PPP2CA, ODAD3, ERVK3-1, NDUFB2, CENPS-CORT, SLC1A4, ADCYAP1R1, CASC3, BZW1, NDUFS7, ACO2, CUL5, ACADVL, UNC119, TBPL1, SEPTIN8, XPR1, DPP6, STXBP5L, CDC37, SNCA, ARL16, TUBA1B, IFITM2, ZSWIM8, FSTL3, ATP5MC3, VAMP1, THAP8, DNM1, LAMTOR3, RXRA, NDUFB4, PURA, EIF2S3B, TRMT1L, SLTM, FMC1-LUC7L2, TLE4, GCHFR, DNAJC10, SOX12, DGKE, SKIC8, TAOK3, ANK3, PRR3, TFG, PLP1, FBLN5, PPP6R1, EED, ANKRD39, GORASP1, SNX1, PIP5K1C, TIMM13, RHOT1, MDC1, TIGD5, PIK3C2A, SRSF5, MRPL41, POLR2H, HRAS, CAPNS1, DLAT, CDKN1B, HEXA, XPO6, VPS13D, GGCX, LRRC73, URGCP, SLC25A39, HRH2, PLEKHA1, AMPD2, SERINC1, BTF3, PTK2B, RIC8A, CDK5R2, KIF16B, NDUFAF2, C5orf24, NCBP2AS2, ATP5PB, BABAM1, PPP6R2, SAV1, NSFL1C, NFU1, ZFTRAF1, ZNF623, COX4I1, COQ10A, PPA1, ACLY, MAX, DTNA, TAX1BP1, ELP6, SRP54, HIPK2, PHGDH, JMJD1C, PSMD4, TSC1, SERPINF1, SH3BP5L, POGK, HNRNPD, TAS2R1, SH3GLB1, TP53I3, SYP, UBE2J2, PPP1CC, TTLL12, SERP2, ATP6V0C, UTP3, STX8, TBC1D20, ADCY5, DHPS, CFB, KIF1A, FBXL14, VSTM2A, TPM1, BHLHA9, C3AR1, RPP25, ZNF672, ARL6IP5, SUCLG1, ZNF701, STK35, USE1, PDXK, ANXA1, SNX19, TMSB4X, PDE4DIP, RBP1, URM1, TNKS, RNASEK, APC, SRRM1, VEGFC, NAP1L3, MED7, NIPSNAP3B, SLC37A3, SMARCD3, TNFAIP1, POLN, VAMP2, TGFB2, FBXO22, PRKACA, RASGRF1, IER3, SUGT1, GAA, LRRC8A, BBS7, USP53, GJA1, LSAMP, RYK, AREL1, MKNK2, HINFP, ENKD1, GID4, GALNT14, FZD1, PKIA, RAD23A, CUL3, MEIS2, RPL17-C18orf32, LAMTOR1, PIBF1, EIF2S1, ZNF143, PCDH10, WDR91, C6orf47, VPS26A, CRMP1, ARF5, SLITRK4, SEM1, RWDD1, SPTAN1, ECH1, CAMK2G, KRCC1, VCF2, VKORC1L1, RBM34, MAP1S, MMAB, TEX13D, NAPEPLD, PTOV1, RPL39, GSTO1, ZNHIT2, NYAP1, ARIH1, PRR13, ANKRD49, UBAP2L, MAPK3, WDFY2, MXD1, OGFOD1, CHRNB1, ZEB1, SPECC1, PSMB6, RHEB, IFITM1, WASF1, KCNB1, PPP3CA, IGFBP6, IER2, FKBP1C, PRSS3, EIF3M, MUTYH, BCAS3, PTGDS, PPP1R37, TAGLN, NDUFC1, CAMKMT, LMO4, SMC6, RPL3, NCBP3, PDK2, NEFH, CIT, SC5D, INAFM2, ZNF407, KATNA1, IFITM3, ELOB, PRDX6, CCT5, TMEM63A, ZBED6, RNF138, GAPT, NDRG2, BICD2, NUCLEOLIN, TSGA10, NAA20, TFDP2, BKGD, SPIN3, BTRC, DCTN6, CTSZ, SMIM45, ASPHD1, NINJ1, TSPAN5, PNISR, BCAN, FKBP1A, NEUROD2, RIC3, MAN1C1, AGO3, COPS6, SRP68, COPS7A, NRCAM, RHOB, LTN1, MCFD2, EHBP1, NUP214, TMEM18, SDR39U1, LSM10, OARD1, HDAC7, ZNF208, ATP6V0D1, PUSL1, SUPT7L, MAZ, YIPF6, TSSK1B, NSL1, SUMF2, ASXL2, APOC1, EIF4H, C14orf93, INPP5E, TMEM158, NRAS, SNRPB, HNRNPUL1, RPS27L, COG5, FAM162A, TPM4, HPS6, ATG101, SELENOT, COTL1, MRO, GRSF1, DGCR6L, ZNF770, IRS4, EWSR1, TXN2, CFL2, PIK3C3, EFHD1, TXNDC9, TJP1, RPS17, GLT1D1, SGCB, HBB, C22orf39, ZNF302, TMTC4, STK4, TRMT2A, MRPL30, NPRL3, CDK5RAP3, HSP90B1, ARFGEF1, CCDC157, ING2, PANK3, MLLT3, ETV6, SNAPC2, C1QC, PPIL6, ZFC3H1, DBP, NACAD, CAB39, BRD7, NAP1L1, ALDH2, ACBD7, C1QA, NOLC1, SRPRB, EXTL3, FTH1, PSMB10, GPR4, CTDNEP1, MCPH1, SLCO4A1, KDM5B, DCAF11, SRGAP2B, PRKDC, RFC5, CSNK1A1L, MACF1, SECISBP2L, SHC2, ANKFY1, PDE1B, KCNJ10, DBNDD1, TTC7B, DIPK1A, OPN3, VDAC1, OAF, DOK4, CHD5, MGST3, TMEM185B, ZNRF2, PON2, PSMB7, PLCB1, LONP2, LMTK2, ZC3H18, IRS1, PTPN18, DERL2, PLCB2, CDC26, ZDHHC21, SLC9A1, ATL3, KATNAL1, PRKN, GPX4, S100A16, ACYP2, TIMM17B, RLIM, DRG2, EPB41, CPNE1, DPH1, DMAP1, EML2, SRC, CAMK1, AMN1, HDDC2, WDR3, DNAJC19, CFAP184, VPS29, ZNF385A, RSRC2, YPEL3, DBN1, HDGFL2, PIP5K1A, HIGD2A, PCNP, RNF130, NCBP2, PCDHGA3, ANK2, SRSF7, TERF1, PCTP, JAZF1, DCUN1D5, ACP6, TRAP1, PREB, NCOA5, CANX, KIAA0408, ATXN2, TPT1, GRWD1, FXN, ALCAM, LTA4H, VAMP3, MINDY1, PSPC1, MSRA, UBE2QL1, ACAT1, PLS3, NDUFS3, LAMA3, EBAG9, ARL1, CDV3, MAPK10, SPAG5, TM2D1, SPOP, PLEKHG5, LYRM9, DROSHA, KMT2E, EPOP, KIAA1549L, EIF5AL1, NT5C, VPS45, NAMPT, PIN1, UXT, CAMTA1, FAHD2A, KIF21A, CTSF, AKR1A1, APOD, NAP1L2, BORCS8-MEF2B, FIBP, PAQR9, THAP5, TYRO3, SATB1, BST2, POU3F3, SELENOP, TSPYL4, KLHDC7A, PRMT7, TMX2, MICOS10, MCRIP2, ZNF385D, POC1A, KYAT1, TUBB, INO80C, CPLX2, PREX1, CXCR4, RCC1, ENO2, TRAM2, SATB2, ARMH4, PSMC4, RYBP, KAT5, THNSL2, ATP5F1D, ZC3H14, TMED10, TMED3, DDX24, ARIH2, UPF3A, GRIPAP1, RGS5, SAT2, PRICKLE2, PPP2R3A, ZBTB40, COX6A2, AZIN2, CCDC167, SPECC1L, GSTM3, IGF1R, ZDHHC6, SLC25A27, DDX54, SLC30A9, UBC, PLEKHO1, PTPRR, ANP32D, CUL7, RPL36, ZCCHC24, PHACTR3, TNFRSF10C, PLAAT1, ATRX, MRPL32, TMEM205, TXLNG, UBQLN1, PNMA8A, ISCU, RPL28, ZNF274, FAM181B, PLCD3, KCTD17, MC1R, NRXN2, TAOK1, DORIP1, NAA38, TNFSF13, GPM6B, COXFA4, BMPR2, CSF3R, MRNIP, P2RY1, C8orf44-SGK3, DHRS7B, TMEM69, MAOA, TSPO, ATP6V0B, HOOK3, PDIA3, RPRD1A, SLC38A6, NBPF1, TMEM125, FADS3, SSBP4, SSNA1, RASGRP2, SNAPC5, HPSE, GATM, RNASET2, CASK, POLR2F, INSYN2B, DGKB, CBR1, H3-3A, REPS2, EBLN2, RHOBTB3, TAF15, AP2A2, EIF4B, PICK1, ALG13, DYNLRB1, TMEM126B, PSMD2, MRPL21, LRRC23, HSDL1, P4HB, VPS33B, REEP6, CLASRP, EID3, CHLSN, GPS1, MRPS28, SNTA1, CYP46A1, ATRNL1, GPX1, FBXW5, SCO1, DYRK4, NDUFA10, ILF2, SPA17, PATZ1, KDM7A, DNAJB1, THAP7, ETFB, ERCC8, EIF2S3, PAM16, ECE1, PENK, RFC2, GALNT18, ARMC7, HNRNPU, PRDX1, CAP2, ERCC1, NUDT3, BNIP2, RTL8B, GRIA1, C1GALT1, PAPOLA, ABHD8, PSMD5, PEDS1-UBE2V1, ARL8B, ENY2, TIMP2, PINK1, TERF2IP, HPS4, SPACA9, LSM7, ARHGAP5, ESRRB, GSTZ1, ZFP91, SCOC, SNX6, FAM184A, SRD5A1, DYNLL1, CATSPERH, SCYL1, ALAD, KHDRBS3, ATP6AP1, MYL6B, AMIGO3, MYL6, ENKUR, CPSF2, STXBP4, UGP2, KCNA5, DRAP1, NDUFV1, PPIG, GMFB, EXOSC3, MT1X, STRBP, IPO7, FAM50A, NPRL2, METTL9, CDC42BPA, TM9SF3, RPS29, EEF1A2, ATP6V0A1, YIF1A, KHDRBS1, TRPM2, GPR135, NEK6, ST8SIA1, PSMC3, PSMG3, MMS19, TMF1, AGAP3, BBX, CADM2, OXR1, H1-4, ITGB8, ACADSB, FAM168B, PNMA8C, CYB5R3, SYN2, DIPK2B, ATG9A, ATP8A2, DTYMK, SNAP29, NARF, NT5C3A, HIGD1A, TMEFF2, WFS1, PDK3, RNF41, TRA2A, RPS6, DDX23, KPNA3, STIMATE-MUSTN1, FAM171B, ZNF724, GNB5, WAC, NCAM1, LLPH, ENO3, RPL18A, RNF141, NEDD8, NTM, WASF3, AMPH, AP3M1, CSTB, RGS7BP, MCL1, ANP32A, EZH1, COX7A2, COL9A2, SAR1B, PPP1R14B, GCLC, DNAJC15, ANKS1B, MMP16, TULP4, SGIP1, SEPHS1, APBB1, RAN, PTN, OLFM1, GPC4, RNF13, VPS35L, ZNF33A, ENOX1, TPI1, LSM8, RAP1GAP, RPS6KC1, RPL24, RILPL2, AP2M1, NBEA, KAT2A, CTSH, REEP5, AGPAT3, C3, S100B, LHPP, RAB18, ASCC1, SCFD1, UACA, TMEM126A, PHB2, TBC1D24, BHLHE22, NEUROD6, DUT, USP46, BFAR, ANAPC11, FAM8A1, FRMD4B, SMIM13, NTRK2, METAP2, GRTP1, ACTR10, HMGB3, KLHL7, CTTN, GOLGB1, PSD2, PLSCR4, TMEM208, MTRFR, ACSL3, PCDH9, MBD3, RILP, RIMKLB, HSP90AA1, JAGN1, PHLDB1, MIX23, KIF5B, RAB3C, GNAS, ATP6V1C1, ING3, PPA2, KITLG, PSMD14, CSRP1, SENP2, TNRC6A, TBC1D12, CTR9, RPS19BP1, FERRY3, MOAP1, HAUS5, SBDS, CLN8, PLEKHB1, TRIR, VDAC3, HACL1, HEXD, ARL5A, PCSK6, ANKRD12, EMC10, ABR, CTNNB1, TMSB10, ARHGDIA, SEC63, GPALPP1, LANCL2, CUTA, RPS21, MRPL11, TMEM106B, MAP2K7, PRKCB, GNRH1, SMURF2, TUBB2A, SF1, SPNS1, FN3KRP, RACK1, DDX25, TTC8, CTNNA1, DBX2, SH3YL1, ASCC3, EMSY, CLN5, STARD10, FMR1, UBR7, ACOT13, SLC30A5, KCTD2, CAMLG, ANGPT2, FMNL3, RPL26, CEND1, TMEM14B, IFI27L1, KLHL35, SEPTIN5, GNG2, AASDH, NDUFB1, TUBGCP2, LRPPRC, SOX11, GRHPR, OGDHL, LMO3, HHIP, LCP1, CEP76, CYB5R4, NADSYN1, U2SURP, TACC2, FDPS, THAP11, SMIM7, PEX6, SFSWAP, ETHE1, EPHA4, FUS, IFFO1, HERC4, CTNNA2, MPV17, IFITM10, PSMA3, COQ6, NDUFB7, TM7SF2, SDF2, QPRT, OSTF1, ZBED11, XRN2, SMIM19, NR3C1, SUPT3H, FAU, SRPRA, AKAP5, SYTL4, ITPA, RIF1, DMTN, ETNK1, MORN5, PPP3R1, RAB3GAP1, OLIG2, MTMR10, ATP2B1, SH3KBP1, AIF1L, SPRING1, SMG9, BCCIP, SLITRK1, ATF6B, NBDY, STAT3, SMIM20, MYO5A, PSMA6, WARS1, MICAL2, ING4, EFR3B, TRIM9, COPS9, RAD50, AP4S1, GGCT, PDXDC1, HSDL2, PSMC6, SCNN1D, ZFYVE21, GPD1, COA8, PSENEN, MKRN1, NBL1, STAMBP, LRRC59, NTMT1, EBP, EPC2, TLE5, DPP7, NAT9, ABHD14A, NFE2L2, USP22, LZTFL1, MICU2, GOLM1, SIRT2, COMMD6, NEO1, CALM1, SPOUT1, RTN4IP1, GPR61, RBFOX2, CYP20A1, ZNF132, POMZP3, MTF2, RAB10, CYFIP2, PCSK7, DCAKD, NBN, KLHL5, DYNLL2, CCT2, IRF2BP1, SLC39A13, RPL35A, ADAMTS8, TIMM50, MAPK9, PPIA, FOCAD, TBCD

Column: 43587_2026_1207_MOESM19_ESM.xlsx-A_Nanopore_Volcano-parent_gene
Genes (153): BCL9, MORF4L1, HNRNPC, NEFH, CSNK1A1, ZPR1, PSMC1, DDX50, HNRNPL, DGKZ, MT-CO3, CLIC4, USP8, CCSER2, BNIP3, MTHFD1, ADH5, FTH1, STIP1, EI24, RPL10, ABCB10, RPL18A, ZRSR2, DSTN, PAFAH1B1, MT-CO2, KRT18, ACTG1, RPSA, PTPN11, SNX19, BUD13, WDR45B, SKP1, PDE4DIP, DNMBP, MT-ND6, CCNB1IP1, TPM4, MRPS18B, RPS26, BIN2, GAPDH, UBE2V1, BMPR1A, HSPA8, RWDD4, ATP5F1A, ACTB, RAB28, SCYL2, RTEL1, LARP4, DOCK11, WWP1, HADHA, RPL21, FBXW4, NEK2, RPL12, PRELID1, AKR1B1, SUPT16H, KPNA2, PABPC1, HNRNPR, GTF2I, HNRNPA1, MT-ND4, BEND3, NDUFV2, CCT5, TTC3, MT-ND2, CCZ1, IPO8, PI4KA, PA2G4, GJA1, C9orf78, ANKRD33B, OTUD4, TRAPPC13, RPL9, MARCKSL1, SERBP1, MT-ND5, HSPD1, YBX1, ENAH, SF3A3, NPM1, PARP1, KRT17, RPS7, AHCTF1, RALGAPA1, PES1, CCT6A, RPL32, SLC9A7, RPL23A, BCLAF1, HMGB3, NAP1L4, ASS1, RPL22, HSPA5, SLC25A3, PET100, EEF1D, TATDN2, RPL6, RPS15, PDIA3, EIF4B, NASP, KHSRP, PGD, RPL4, ENO1, RAC1, EIF2AK1, PGAM1, RTN3, TPI1, HK2, ST13, PFN1, RPL17, MT-ATP8, DNAJA1, SEPTIN7, PRDX3, ANKRD36B, PWWP2A, MSN, RRM2, RPS3A, API5, TUBB, GLDC, KCTD9, SDHA, TOX4, RPL19, GCSH, WBP11, PGGT1B, RPL7, MSL3, GRK6
